Gene lists read by software from the paper's tables and supplementary files (Rummagene). Names were converted to human gene symbols, whatever the organism studied; row order is not kept.

Genes (6): F5, F7, F3, ATP5PF, F2, F8
Column: toxins-09-00038.nxml--Subtype
Caption: in Table 3, Table 4, Table 5, Table 6, Table 7, Table 8 and **Table 9**  Amino acid differences among BoNT/F subtypesF1F2F3F4F5F6F7F8

Paper: PMC5308270
